Paper: PMC4580625 (part 2 of 22)
Source: Rummagene, which extracts columns of genes from supplementary tables. Genes are given as human symbols even where the study used another organism, and not in the table's order.

Column: pone.0138726.s006.xlsx-Immune_molecular_modules-NFATC3_mod
Genes (99): MACF1 CNNM3 MDC1 ATG2B ZBTB44 POM121 MLLT6 RAVER2 NFATC3 NLRC3 KAT6B ZHX1 ZBTB1 CLASP1 GPATCH8 RNF6 SENP1 ANKRD36C LNPEP GOLGA4 DNAH1 ARHGEF9 KLHL11 SLFN12L SNRNP200 PCNT TATDN2 CC2D1B CCDC88C ARID2 PLCXD2 TFDP2 ZNF484 CBLB BIRC6 SLC41A1 ATM MAPKBP1 STARD9 BRWD1 OTUD7B IKZF2 GXYLT1 ZBTB39 TGFBR3 DCAF5 BAG5 DMWD TRIM52 TNRC6C FMNL3 ZNF570 USP47 UBR1 ATP6V0A2 CRACR2A KRR1 STIM1 VPS13A ZFAND4 SBF1 ZNF142 ZNF805 LATS1 OSBPL3 ANKRD36 ARAP2 VPS13D ZNF853 HLCS CCNT1 CPLANE1 ZNF432 DENND4C SLC38A1 FRYL DDHD1 PPP2R5E CARD11 POM121C AHDC1 ARIH2 NFATC2 ZNF800 WDR7 ZNF236 ZNF831 TRAPPC10 NAPB HUWE1 KCTD9 GLCCI1 ATP8A1 ZNF841 PLEKHA1 PTPRA EDRF1 ANKRD52 FAM169A

Column: pone.0138726.s006.xlsx-Immune_molecular_modules-NFKB1_mod
Genes (100): CNN2 SLC40A1 DHRS12 MVP DNAJC5 LARP4B TACC3 UBAP1 MMADHC ZBED11 NFE2 SLA TNFRSF1A PAFAH1B1 CPT2 PEAK3 COPB2 CAB39 C1GALT1C1 LIMK2 ALPK1 YIPF4 CARS1 PLEKHO2 APH1B YIPF1 GSKIP CTDP1 AIG1 HSPA1A UGP2 ACOT13 DYSF APBB1IP TBL1XR1 MPP1 MCMBP ACSL1 PGS1 PPP1CB IL6R TBC1D15 KRCC1 ASB8 ZNF438 CCDC28A TLR8 MSL3 LPCAT3 CD59 SLC12A9 KREMEN1 NFKB1 PHF23 TMEM33 CPSF2 KCTD21 S1PR4 SRP54 UBE2H VBP1 DGCR2 TLR2 GCA PELO SAFB RNF10 MAX FLOT2 JAK3 MFAP1 TTC1 ERGIC2 ARHGAP15 CDC42EP2 RNF20 SCN1B ADIPOR1 STAT5B SLC25A37 ARPC5 ACTN1 CAPZA1 PPP1R3D SPOP GRAMD1A PIK3CB MRTFA STAT5A SNX20 FADD PDCD10 ZCCHC9 NKAP UBOX5 SLC8B1 HSPA1L SBNO2 FUT7 ARCN1

Column: pone.0138726.s006.xlsx-Immune_molecular_modules-PATZ1_mod
Genes (96): RBMX ALKBH8 QTRT1 TRUB1 KLC2 DCUN1D4 EXOSC2 HNRNPA1L2 MSTO1 ZNF510 ZC4H2 PUM3 DDX10 MOCS2 TAMM41 METTL16 NCBP2 ZNF783 RCL1 NUCKS1 TYSND1 ZNF76 ITFG2 EXOSC8 LRRC14 GPATCH4 IARS1 URB2 DPH7 CFAP410 MUTYH ZNF639 RYK ANKS6 HSP90AB1 SMYD5 UBIAD1 RPUSD4 MTERF4 FBXW4 XPO4 KICS2 DPH2 TDP1 KIAA1328 TEX10 TMEM267 LAS1L MAK16 EIF2B5 CENPV MRPL9 SCNN1D FAM120C ZNF202 DIS3L2 ANAPC1 KRI1 PHF10 ETAA1 PRPF39 LIG1 DHX37 TTC27 MRPL32 PPIP5K1 ZBTB14 PRPS1 SRSF8 PATZ1 ANKS3 RRP15 BRIX1 GNPDA2 RPAP1 TTC3 NOL11 ZNF517 WDR59 ELP2 RDH14 GCFC2 NSMCE4A KPNA5 ATF7IP2 NOP58 SLC25A26 BCS1L TARS3 ZNF525 ZNHIT6 GNL3 PTCD3 TRMT61B FBXO21 ZZZ3

Column: pone.0138726.s006.xlsx-Immune_molecular_modules-PBX2_mod
Genes (99): SOD2 SUDS3 ELL NEDD9 FMNL1 PHF20L1 ARAP3 ZDHHC18 TMEM43 CSNK1G2 RBM23 CCDC125 WIPF2 CXCR2 TREML2 RAF1 MSL1 BEST1 FOXO4 XKR8 F11R NDEL1 AOC2 PPP1R18 HSDL2 AHCTF1 OSBPL2 CASC3 TMEM71 ST6GALNAC2 XPO6 VMP1 ITM2B OSGIN2 RGL2 OAZ2 MBD6 TMCC1 PBX2 CASS4 PPP4R1 NUMB NPEPPS ARHGAP27 USP4 MED25 C3orf62 RNF149 DOCK5 HAL STX3 WAC DHX34 CEP63 SLC44A2 CD46 MAP2K4 TNFRSF10C CFAP92 NDE1 SLC6A6 ATG16L2 INKA2 EPS15L1 ARHGAP25 STK40 WBP2 ACTN1 LRP10 GMIP DENND3 PANX2 UIMC1 SLC45A4 DENND5A REPS2 ADGRE3 PACSIN2 MARK2 RASSF3 PREX1 ABHD5 DYNC1LI1 CANT1 LAMP2 CSF2RB WWP2 SEC14L1 ANKRD13A SPAG9 TFE3 PIP4P2 C5AR2 CTBS GLT1D1 LRRC4 TMEM154 CPPED1 SUSD6

Column: pone.0138726.s006.xlsx-Immune_molecular_modules-PHF1_mod
Genes (93): CGRRF1 PHF1 DORIP1 CLEC2D GKAP1 ZBTB20 ARGLU1 PRPF39 SFSWAP ISCA1 LMBR1L ZNF7 STIM2 ANKRA2 CIRBP ASNS H4C16 SRRT SASS6 ZNF507 WHAMM ANKRD49 RNF103 UBTF FCHSD1 SH2D3A POLM EPC1 ZNF446 VAMP2 PM20D2 TBC1D32 KRABD5 RADX TSC22D3 CTC1 PABPC1L ZNF251 PRKRIP1 PDE7A WDR35 ZNF44 EIF4A2 KLHDC2 IFT80 CHD2 PRPF3 ASXL1 RASGRP2 UNK ZSCAN18 ZNF273 MED17 PMS2 GARRE1 RNF19A CXorf65 LEMD3 MAP9 PTCD1 EIF1AD MYEF2 ERO1B ANKRD37 PNISR TTC32 CCNL2 GON4L ZNF430 NCK2 HSD17B7 ZNF829 CCL28 TUT4 OFD1 P2RY10 ZNF136 PDCD4 CXCR4 TSPYL2 HARBI1 ZNF138 ZNF506 SLC25A45 TAF1D RBM48 CHMP4A DXO ZDHHC6 CDC42BPG BCAS2 ZNF793 C1QTNF6

Column: pone.0138726.s006.xlsx-Immune_molecular_modules-PKNOX1_mod
Genes (99): STAT5B CTDP1 MSRB1 CNN2 LPAR2 EGLN2 IP6K1 UBE2R2 PHC2 H2BC12 CBS DHRS13 BASP1 RPS6KA1 GPSM3 MMP25 KREMEN1 SH3BP5L R3HDM4 ROPN1L SLC25A44 MBOAT7 CARS1 KCTD21 MED11 CYBC1 FPR1 LITAF GSKIP PGS1 APBB1IP CAB39 PINK1 ABTB1 PRUNE1 RNF167 PPP1R3B PLIN4 TXN PACSIN2 THOC5 CCDC17 AQP9 PEAK3 EHD1 S1PR4 GABARAPL2 ZER1 FLOT2 PKNOX1 JPT1 FRAT2 PTPRJ UBLCP1 RTN2 RGS14 ST3GAL4 SLC19A1 ARPC5 ANXA11 CHRNA10 DGAT2 SELPLG NUDT5 NARF NFE2 ZFTRAF1 RFX2 LRG1 GNB2 MAEA CCPG1 FLOT1 ADGRG3 IRAG1 NCF4 SLC25A37 TNFRSF1A SRPK1 RAC2 S100A11 PHF23 SLC12A9 CORO1A VASP GRK6 PAFAH1B1 ARHGDIB YIPF1 MBOAT2 CANT1 BTBD10 LSMEM1 FUT7 MANSC1 NDUFB3 GCA RER1 HSPA1A

Column: pone.0138726.s006.xlsx-Immune_molecular_modules-PNN_mod
Genes (91): BTAF1 ZNF76 OTUD3 DHX36 NRIP2 RABGGTB RFX7 METTL3 AP1G2 UTP15 CEP95 DMAP1 ALG13 CREBZF ZKSCAN8 ZNF121 PNN NHLRC2 RBM19 PHF7 CCAR1 YTHDC2 POLG2 DDX47 SFSWAP C5orf24 RABL2A ZNF548 LENG8 ITFG2 RBM26 EIF4A2 HDAC6 LRIG2 CCDC14 HNRNPA1 SRSF11 UHRF2 ZNF75A PIGL CAPRIN2 ZNF83 QRICH1 CCL28 FNBP4 MAP4K5 CHIC1 HPS4 PAN2 CEP290 L3MBTL1 SCAF4 PARP15 DCAF8 PRP4K SRSF10 WRN ARHGAP12 SMARCD1 PIGH SNRPA1 EPM2AIP1 PHC3 HNRNPH1 MRNIP NOM1 DCAF16 SPICE1 ZNF789 DMTF1 ZNF26 NR2C1 UFL1 FAM221A ARGLU1 SHPRH ZRANB2 KNTC1 TNPO2 ATAT1 CCDC183 TCERG1 TTC14 TYW5 DDX51 ZNF738 ZNF37A RUFY2 PRPF39 PMS1 ZNF251

Column: pone.0138726.s006.xlsx-Immune_molecular_modules-RBBP7_mod
Genes (98): CCL28 CASD1 HNRNPA1L2 RINT1 UPF3A FBXO44 ABHD15 SLC39A10 SLC12A2 MTMR2 SPINDOC N4BP2L1 ACSS1 ZNF195 MDC1 MCPH1 IFT172 EXOSC2 BRIX1 RAD1 RTTN PPP3CC FMNL3 RAB11FIP3 ZNF527 COQ10A ATXN7L3B RBBP7 ZWILCH ZUP1 SETD4 PABIR2 AP4B1 COIL CSNK1E CD81 ILKAP TRMT44 NEK1 SAAL1 SMARCD1 TFB2M TP53I13 HCFC2 DCAF13 ABCD4 FANCC GPAM USP11 ATAD3B CHTF18 URB2 TONSL TMEM64 RIOK1 ZNF548 ACTR5 DBF4 GNPDA2 RAD18 RPAP2 ZBTB39 PGAP3 CENPO RCN2 NGDN ERMARD SLC25A38 TMEM41A PLEKHA1 NAA40 NSMCE4A ATR MAP4K5 ZNF549 FPGS BUD23 SLC25A4 TTC13 NUCLEOLIN TTC31 CARD11 RPUSD4 ARHGEF9 ZBTB1 FAM133B ERCC3 PPP2R1B TULP3 PIGH SIDT1 TSLIG3A NDUFV1 RAB2B UBA5 MIS12 OTUD6B SUPV3L1

Column: pone.0138726.s006.xlsx-Immune_molecular_modules-RBL2_mod
Genes (97): ZNF8 CCSER2 SYNRG DLEC1 KIAA0586 DOCK9 REST BCL9 PDK1 KIF21B PCMTD2 DOCK3 RNF144A ERCC6L2 ADAT1 RASGRF2 SCML4 MGAT4A EPC2 GPRASP1 CHD3 ITPKB BRD1 GPRIN3 RSBN1 ITGA6 ABHD18 RNPC3 CEP85L ENOSF1 ANKRD12 SATB1 SMARCA2 ZSCAN25 LINS1 GCNT4 TRIM62 ANKRD17 RBL2 CCDC57 KIF2A DNMT3A ADD3 ARHGEF1 PAG1 JMJD7-PLA2G4B TOM1L2 SLC4A5 RASGRP1 CDC42SE2 DNAJB14 ZCCHC14 PRKAA1 PTAR1 SFI1 SETD1B OGT ERN1 MPHOSPH8 TENM1 ASH1L KANSL1 IKZF1 FOXJ3 AAK1 KLHL28 EPB41 DUSP16 PDE3B DDX6 RASA2 HELB KLHL3 TTC39B SERINC5 ITK RBM27 NFRKB MAML2 OXNAD1 CDC14A HIVEP2 CYLD DIDO1 RNF216 TNRC6C RSF1 CDK6 LRRC37B GCC2 KDM3A LDB1 KBTBD4 MBNL1 PLCG1 CNNM3 PRKCA

Column: pone.0138726.s006.xlsx-Immune_molecular_modules-RORC_mod
Genes (79): FAM171A1 CNPY4 KIF5C FLT4 BICDL1 CAMK4 DPP4 TRIM46 TNFRSF25 CCDC85C TJP3 TC2N CFAP36 LTK NCOR2 LDHB SV2A HSD17B8 HABP4 THEM4 ENO2 RASGRF2 SLC4A10 CD2 ADAM12 AQP3 TCF7 PDGFB ABCD2 RRS1 RNF157 AGFG2 TSPAN18 LDLRAP1 ANKH CD3E AMIGO1 CD27 NR1D1 FAM241B EEIG1 GPR171 HPCAL4 NPDC1 LMTK3 CD28 HAPLN3 MACROH2A2 COL5A1 GOLGA7B TSPAN15 THEM5 CD3G IL17RE BCL11B CD6 SPOCK2 RARG PERP IL7R ATP8B2 FBXL16 PRDX2 IFT38 SIRPG CD3D ACSL6 UBASH3A LRFN3 LCK IL32 RORC FLT3LG ATP6V0E2 PBX4 PLEKHB1 CD5 TTC39C TESPA1

Column: pone.0138726.s006.xlsx-Immune_molecular_modules-RREB1_mod
Genes (95): BLOC1S6 EIF4G1 UGGT2 MAPK6 CCNYL1 FUT4 ANKRD42 GRK3 OTUD1 RREB1 MITF EIF5 ATF3 DIAPH2 SGK1 CDC42BPB HIC2 TMTC2 NCEH1 CRYBG3 ATF4 SETD7 AHR LRRC59 KLF4 IRGQ SLC30A9 CERS6 PER2 PLEKHG2 TPCN1 SYNE3 KCNC3 ZNF703 APP INSR NCOR2 TRIM44 CLPB C2orf69 NFKBIE NEK4 TTC7A EAF1 MTDH DYM LDLRAD3 CPED1 KLF6 KCTD20 DIPK2A RBMS2 YPEL2 P2RX7 MAFG RIC1 CES2 TFRC OCRL WDR45B DELE1 ERLIN2 RAB39A TTC17 SLC36A4 POLK FAM135A CTIF LILRB1 TRPS1 KCTD3 KLHL15 IRAK1 DNAAF9 CNTLN MMGT1 FGD6 SLC25A13 ARHGAP31 TTYH3 NEU3 ANO6 CCDC88A PPARGC1B KLF11 PLBD2 CCNJ SGK3 SERPINB8 SNX30 EIF2AK4 BLTP2 TBC1D12 DDX21 ZFHX3

Column: pone.0138726.s006.xlsx-Immune_molecular_modules-RUNX1_mod
Genes (99): TSPAN17 IL33R PRNP DLC1 RNF168 KCNAB2 SFXN3 SEC24A SPCS3 TMEM87A MAST2 CSRP1 MTDH PDIA3 KPNA3 CLINT1 DHX29 SAR1B RTCA FNIP2 FBXW2 FAM89A RPS6KC1 HAVCR2 ZDHHC20 PRKAR2A ARHGAP18 ARHGAP21 STIMATE GANAB RSU1 NDST2 UPP1 WWC2 ITGAV EEIG2 PTPN11 GLG1 ZMAT3 LNPK PROSER1 DPP3 CALU SCP2 STARD4 ECPAS PTPN2 SFMBT2 MYO1G ATP2A2 SEC61A1 CAPN2 XPNPEP1 SGSH PTPN9 PGPEP1 GALNT2 PIGT VPS54 LDHA STT3B SNX12 PDE4A HIVEP3 SUSD1 SLC11A2 GPR137B EIF3A PTGER2 AGPS PIK3R2 LTB4R2 AGPAT4 CPT1A SLC9A6 ZNF25 SCCPDH PALLD ETFDH TRIM3 LRP12 RDX BPNT2 USP31 FLNA LUZP1 RUNX1 XBP1 P4HB TRAM1 SNTB1 KIF13B ANO8 UBE3C SLC10A7 UBQLN1 UBE2F SLC26A6 TIPARP

Column: pone.0138726.s006.xlsx-Immune_molecular_modules-RUNX3_mod
Genes (99): KLHDC4 TERF1 MVD CHST12 PYHIN1 VANGL1 TBC1D31 TSEN54 SGSM1 PRSS23 ERMP1 CRY1 IL2RB GNLY HLCS CHST10 KLRD1 MMP23B GFI1 ADAMTS10 ELOVL6 RASSF1 DLG5 AJM1 YES1 MAPRE2 SYTL2 CTSW NMUR1 SSX2IP ZFPM1 POFUT4 ABHD17A PTGDR NCALD NPC1 PTPN22 TGFBR3 SH2D2A CEP78 C1orf21 SOX13 DGKQ TOGARAM2 SSBP3 NFATC2 ARPC5L FCRL6 PLCH2 CACNA2D2 S1PR5 ENC1 TBX21 YPEL1 PDZD4 PHLDB2 JAKMIP2 LCN12 RHEBL1 TTC38 CRELD2 CD7 F2R ADGRG5 ABCB1 UAP1 TRIM17 CBLB ADGRG1 EBF4 TFDP2 PPP2R2B EIF5A2 ARAP2 SLC4A4 NKG7 SLFN13 FKBP11 AUTS2 RUNX3 MYBL1 PTPRA ST8SIA6 RMDN3 PDGFD MATK HOPX TOX PTPN4 PRKCH LLGL2 C1orf174 PAFAH2 NUDT11 CAPN15 CD247 SAMD3 ARL4C P3H4

Column: pone.0138726.s006.xlsx-Immune_molecular_modules-SKIL_mod
Genes (100): HMGCS1 GALNT3 PLEK LARP7 EIF4G3 RLIM PNPLA8 NFKB2 NFIL3 YTHDF3 PRKCB SKIL MEF2D PDE4B GADD45B USF3 U2AF1 TENT2 GNA13 PCF11 MTPN SAMD8 SMURF1 MAPKAPK2 REL B3GNT5 FAM13B ATP2B1 BMP2K ATG12 ZNRF2 YWHAZ HIF1A SPTY2D1 MAP1LC3B JMJD6 ZKSCAN5 SPATA2L GZF1 TINF2 CHD1 ITSN2 ELL2 ETF1 RHBDF2 CWC25 IDI1 LONRF1 FOSL2 MAP3K8 MOB1A BAP1 PPP1R15B TSC22D2 KAT5 MED13 IQSEC1 SMNDC1 PURB IVNS1ABP WASHC4 B4GALT1 GGNBP2 PMAIP1 FAM91A1 BRD2 CCNK NR1H2 CSRNP1 VTI1A ACSL3 WHR1 CHMP2B SLC38A2 VAV3 ICAM1 TP53INP2 BCL10 FEM1C SPRTN RELT DDX3X USP8 AP1G1 NFKBIB NFYA PTP4A1 NIPA2 PIM3 VCPKMT RBM22 H3-3B RLF JARID2 TAGAP NBPF10 RAP2C ITPRIP AP3B1 PDS5B

Column: pone.0138726.s006.xlsx-Immune_molecular_modules-SMAD3_mod
Genes (100): CYP2U1 DCK LIMD1 ZBTB10 ITPR1 ARID5B MGAT5 NEK8 TMEM38B EFCAB13 DDR1 PHLPP2 RAB30 PSD3 NFX1 DLGAP3 ZNF395 SCMH1 IQCB1 KDM2B STRBP WDR11 APPL1 ZNF92 SNX29 ZNF480 DNAJC10 SAV1 ZNF318 SETDB2 NOC3L GNB5 RHBDD1 SREBF2 SIPA1L3 ZBTB24 RFX5 GGA2 KDM4C CHML UBE2O NUP88 PHTF2 KIF20B AKAP11 TOP6BL PAIP2B ADARB1 PNPLA7 CNTRL AGPAT5 HEATR6 ZMIZ2 QSOX2 USP45 CCDC6 TRAF5 METTL8 BICD1 KBTBD8 BACH2 PPFIBP1 DDI2 FARP2 PFKL ZNF343 QRSL1 TCF3 MAP3K9 AIDA MALT1 DMXL1 SLC37A1 EIF2AK3 FAABTP SNX25 AMER1 SMAD3 HYCC1 ZXDA SMC6 RTN4IP1 INO80 SIMC1 BARD1 CAMK2D RPAIN RABEP1 CHD1L SEL1L3 BIRC3 CFAP418 TIMELESS TMEM134 USP12 TPD52 DISP1 ST6GAL1 NFATC1 PIK3C2B

Column: pone.0138726.s006.xlsx-Immune_molecular_modules-SMAD7_mod
Genes (96): GZMH SLC4A4 HAUS3 RTL6 GFI1 ZFYVE28 COL6A2 CTU2 C12orf75 PGRMC2 ZNF324 JOSD1 CRY1 NPC1 CACNA2D2 GIPR DLG3 DUSP8 KIF21A PORCN PLCXD2 PTPN4 GLB1L2 SYTL2 UAP1 RALGDS RUNX3 CALM1 SOX13 ERRFI1 EIF5A2 TSHZ1 FCRL6 KLRK1 TTC16 PYHIN1 HEATR9 ARL4C ATP1A3 PCNT ZBTB1 PDE4D GTF3C1 MOAP1 PPP2R2B ARAP2 OSBPL7 CCSER2 CELSR2 MYBL1 PIK3R1 MFSD6 ABCA3 SSBP3 AGAP1 NAP1L5 PTPRA JAKMIP2 CCL5 PRKCH CCNH CCDC184 MRPL10 NIP7 CTSW ATG16L1 KIAA1671 FKBP11 LLGL2 STAT4 SRSF2 ZNF184 ARHGAP10 TGFBR3 SLC7A5 ZAP70 CBLB METRN SUN2 TSEN54 PTCH1 TSPAN32 SMAD7 SAMD3 MYO6 GZMM BTG3 PITPNC1 ZNF831 F2R CCDC88C GALNT11 RNF125 RPS26 TNFAIP3 ITPRIPL1

Column: pone.0138726.s006.xlsx-Immune_molecular_modules-SMARCC1_mod
Genes (99): SUZ12 CEP135 TP53BP1 PHC3 BPTF ASH1L GABPA PPP4R3A SIRT1 SETD5 BBX USP7 PM20D2 INO80D ANKRD12 RABGAP1 RBM27 LSM14A MED1 DDX6 USP37 SMC3 CCDC93 RGP1 ZKSCAN1 SCAF8 VIRMA SOS1 TNKS FRS2 POM121C CTDSPL2 ZNF721 RPS6KB1 MCM9 ZNF587 PNISR TRIP11 SON CGGBP1 TOPBP1 UBR5 CDK13 PTAR1 EPC2 CTCF MYSM1 RPRD2 GARRE1 BRD10 ZHX2 TLK1 IKBKB KHNYN LTN1 AFF4 SMARCC1 ZNF407 ZNF160 NSD3 RAB3GAP2 ZNF770 TAF1 PPP6R3 CLEC16A CCNT2 ATF7IP NSD1 ZFX VPS13D ZNF518B RAB11FIP2 KBTBD4 ATP11C USP34 ZNF430 MBTD1 CAPN7 CEP192 TSC1 DDX42 POGZ ATOSA SNRNP48 SIN3A RSF1 GON4L CEP120 FOXO1 ANKRD17 ANKLE2 ARID1B CEP97 NEMF ATRX BRPF3 RC3H2 LEMD3 UBXN7

Column: pone.0138726.s006.xlsx-Immune_molecular_modules-SMARCD2_mod
Genes (98): SMARCD2 ARPC4 S1PR4 DOK1 ACTR1A MED8 CCDC28A TTC1 COASY B3GALT4 TMEM11 CCM2 RALY TUSC2 PEF1 VPS72 PDCD10 SLC39A7 TADA3 ATP6V1D PSMD4 RBM10 CPT2 NKAP SNAI3 MAP2K2 GPKOW ASH2L SELPLG SIRT6 SAFB CDIPT EGLN2 RAB1B RNF181 TIPE2 RRAGA SOWAHD KIAA2013 COPG1 SNX11 TMEM115 PIAS4 SCAF1 AGPAT1 RBM42 UBE2J2 MED18 FADD ATG13 SNX20 ZC3H10 TMEM60 NUP214 CSK ORMDL2 MANBAL LYPLA2 TANGO2 PPP1CA C6orf47 PRKAG1 CERS5 SLC61A1 GLE1 ATP6V0E1 ORAI3 SUGP1 C14orf119 SPRYD3 TTI2 C11orf68 LMAN2 ATP6V1E1 ING4 UBL7 CDC42EP2 MAP1S FXR2 RNF34 MFAP1 PHF23 SMUG1 BORCS6 TXNDC9 DAXX CHMP1A ARMC7 TRIP4 KCTD21 CORO1A PRCC YIPF4 PELO LSM10 DAPK3 SH3BP5L PSMD13

Column: pone.0138726.s006.xlsx-Immune_molecular_modules-SP1_mod
Genes (99): LYST ACTN1 REPS2 USP4 MTMR3 PAK1 SBF2 TNFRSF10C SVIL WDFY3 ACAP2 FMNL1 ZFYVE16 PIAS1 BAZ2B GAB2 EVI2B DOCK8 IL17RA CSF2RB FLI1 GMIP PLXNC1 DOCK5 SLC6A6 SP1 MAP3K2 NCF2 MAU2 IGSF6 OSBPL11 MAP3K5 ARHGAP26 UBE2W CHST15 RCOR1 PAK2 ZBTB34 TET2 DCP2 MXD1 TUT7 PICALM RAB11FIP1 TLR6 NABP1 MEFV RB1CC1 STK38L PTBP3 ST8SIA4 APAF1 STAG2 STX3 DENND3 NEDD9 SEC14L1 UBN1 NUP50 TMEM154 ENTPD1 USP32 AGO4 RASSF2 ANTXR2 RNF24 PKN2 KIF13A LAMP2 LRRK2 USP15 PHF20L1 MEGF9 GIT2 WIPF2 SSH2 LIN7A ANKRD13A NUMB MARK2 SHOC2 UBXN2B NBR1 WWP2 CREB5 ARHGAP27 DENND5A PREX1 TBC1D1 RAF1 STAT3 TRIM25 ZNF267 STAM2 PELI2 PTEN BOD1L1 NRDC ALPK1

Column: pone.0138726.s006.xlsx-Immune_molecular_modules-STAT1_mod
Genes (99): SAMD9 DISC1 PARP9 GBP4 FBXO6 GBP1 TRANK1 NMI IRF7 ETV7 TOP1 SERPING1 RBCK1 TMEM140 PARP12 FFAR2 ANKFY1 DDX60L IFIT5 SP110 APOBEC3A IFI44 NUB1 LYSMD2 XAF1 SRBD1 APOL1 NAPA UBE2L6 TOR1B TRAFD1 PML MIA3 RIGI PLSCR1 CD274 TDRD7 BATF2 ADAR GTPBP2 EPSTI1 BLZF1 TRIM5 PHF11 EIF2AK2 DDX60 GBP2 OAS3 MX2 NTNG2 TAP1 ZCCHC2 IFI16 ZBP1 NBN DHX58 XRN1 PARP10 SMCHD1 HERC6 APOL2 MICB MX1 PARP14 GTPBP1 SHISA5 IFIH1 IFI35 ZNFX1 CMPK2 OAS2 STAT2 IFI44L IFI6 USP25 OASL CHMP5 DCAF11 GPBP1 PANK2 SAMD9L NT5C3A RAB8A PATL1 FMR1 TNFSF13B SPATS2L TNFSF10 STAT1 PSMB9 TAP2 FAM8A1 DTX3L TRIM69 TRIM22 TRIM21 PSME1 OAS1 KPNB1

Column: pone.0138726.s006.xlsx-Immune_molecular_modules-STAT2_mod
Genes (98): IRF7 PARP10 FRMD3 ZCCHC2 PARP14 PML PCGF5 IFIH1 DISC1 RIGI IFI16 XAF1 MIA3 STAT2 RNF213 PNPT1 EXOC3L1 KPTN TRAFD1 CHMP5 IFI35 IFI44 NTNG2 EIF2AK2 ETV7 CMPK2 GTPBP2 USP18 BATF2 TRIM38 ZNFX1 TDRD7 DTX3L STAT1 DOCK4 MOV10 TRIM22 SHFL TAP2 ZBP1 SAMD9 TNK2 GBP4 OAS3 AGRN NUB1 IFI44L GBP1 NT5C3A OAS2 TOR1B IFI6 PARP9 KIAA0319L TREX1 PARP12 IFT56 ADAR SP100 CMTR1 MX2 SP110 GRAMD1B HERC5 EPSTI1 IFIT3 SERPING1 TNFSF13B UNC93B1 IFIT1 PLSCR1 NAPA IFIT2 SAMD9L HERC6 RUBCN IFIT5 FANCA KPNB1 MX1 PHF11 UBE2L6 USP25 OAS1 TMEM123 OASL DHX58 XRN1 ANKFY1 SRGAP2 RSAD2 TRIM5 APOL1 RBCK1 SPATS2L TNFSF10 DDX60 DDX60L

Column: pone.0138726.s006.xlsx-Immune_molecular_modules-STAT3_mod
Genes (99): DOCK5 SBNO2 ACAP2 LRRK2 SLC25A44 WIPF1 TOX4 ZFYVE16 ECE1 PHF20L1 RNF24 PLXNC1 PTBP3 LRP10 SPAG9 DENND5A AQP9 NRDC CFLAR PTPRC FMNL1 TNFRSF10C CXCR2 RALB SSH2 CARD8 NCF2 SP1 PRKAR1A PACSIN2 FBXL5 ARHGAP30 TET2 TECPR2 PICALM UBR2 LPCAT2 NUMB NEK7 UBN1 RASSF3 CANT1 WDFY3 NBR1 SHOC2 WWP2 GMIP IGSF6 STX3 PJA2 LYN LIN7A PPP1R18 ALPK1 ARHGAP27 NUP98 SVIL REPS2 OSBPL2 SEC14L1 PREX1 SLC6A6 MEFV STAT3 WIPF2 PAK2 MXD1 PPP1R3B TMEM154 TLR1 HAPSTR1 UBXN2B RNF149 RAF1 PTEN VPS8 MSL1 ST8SIA4 HSDL2 CTBS ARHGAP26 ACTN1 CHMP3 EGLN1 XPO6 LAMP2 STAM2 MTMR3 CD46 NABP1 FNIP1 FYB1 DENND3 STAG2 MARK2 ST3GAL2 CSF2RB RP2 USP32

Column: pone.0138726.s006.xlsx-Immune_molecular_modules-STAT4_mod
Genes (96): ZFYVE28 GIPR PAFAH2 EIF5A2 PTCH1 GRAMD2B SSBP3 NCALD CBLB POGLUT3 DTX3 AK1 ATP10A CACNA2D2 TBC1D31 RASAL3 ABCB1 STAT4 SH2D2A SAMD3 ADA ITPRIPL1 TXK CTU2 TIMM29 ADGRL1 DENND4C SLA2 RNF125 ATG16L1 TSPAN32 KIF21A RORA LCN12 PCNT PRKCH CD96 TSEN54 SBK1 TTC22 ABCA3 ARL4C TOX SUN2 ST6GALNAC6 SYTL2 CD7 SEMA4C DLG3 NAP1L5 PTPN4 P3H4 CROT TNIK FKBP11 ZNF831 RASA3 ZAP70 TMEM181 DOK6 KLHDC4 SOX13 BIVM NFATC2 CD226 HLCS CD247 PDZD4 PPP2R2B ADAMTS10 PYHIN1 CRY1 SIGIRR CELSR2 RUNX3 MTERF2 ZFPM1 ATP1A3 STK39 DHRS3 LLGL2 GAREM2 OTUD7B TRIM17 CHPF HOXB3 GZMM JAKMIP2 GFI1 DENND2D EBF4 MYBL1 SLFN12L NLRC3 NPTXR ABHD17A

Column: pone.0138726.s006.xlsx-Immune_molecular_modules-STAT5B_mod
Genes (99): RAPGEFL1 SAMTOR TLR1 TECPR2 CFLAR MYH9 LMTK1 CNN2 NIBAN1 TLR8 MSL1 MTMR3 PTPRC NUMB MBOAT2 DGAT2 APBB1IP THOC5 USP32 PTPRJ FNIP1 IL1R1 GLT1D1 UBXN2B ECE1 NUP98 CARS1 SLC25A37 MANSC1 PHF20L1 VNN2 JAK3 CSF2RB SH3GLB1 PACSIN2 PPP1R3B PRKAR1A SBNO2 PHF21A STAT5B LIMK2 IRAG1 UBAP1 VPS8 XPO6 ACSL1 PCNX1 ALPK1 STEAP4 EGLN1 AQP9 ITGAX FCGR2A NRDC CSF3R SNX18 RALGAPA2 LBR HAPSTR1 CREB5 HSDL2 ACOX1 TGFA LRRC4 PLXNC1 TMEM43 LRP10 CAB39 GMIP GPR27 BASP1 FPR2 C1RL GCA SORL1 RASSF3 PIK3CD ATF6 MAEA CASC3 STAT3 STXBP3 ACTN1 SVIL PADI2 RIPOR2 PJA2 GNG10 ZNF319 LIN7A MGAM SLC25A44 PPP4R2 CANT1 SRPK1 IL17RA RNF149 IFNAR1 TNFRSF10C

Column: pone.0138726.s006.xlsx-Immune_molecular_modules-STAT6_mod
Genes (100): ARHGAP27 RAB7A CASC3 HDAC5 FMNL1 RCOR1 MCU NUMB TMEM43 ULK1 EPS15L1 KDM4B ATP6V1A REPS2 SCYL1 GMIP MYO1F ELL GLT1D1 ZBTB34 HAL SLCO3A1 PTAFR NR6A1 WWP2 TYK2 ZFAND3 SNAP23 ACOX1 TFE3 MAPK3 HGS BEST1 GIT2 ZNF746 RASGRP4 SEC14L1 DHX34 ARHGEF2 CDK19 RAF1 ABTB1 AGO4 ARAP1 MARK2 LRRC4 LSP1 PACSIN2 INKA2 MEGF9 PAK2 UBE2R2 LASP1 C3orf62 EEPD1 OAZ2 C5AR2 MAST3 KIF13A STAT6 PSME3 PBX2 UBE4B LPGAT1 RBM47 STK40 NFYC ARID3A OSBPL11 DENND3 UNC119 DAPK2 ANP32A SLC45A4 RGL2 MTMR3 PDLIM7 ERGIC1 PANX2 SLC6A6 MYO9B ANPEP RASSF2 MAP2K4 ENTPD1 NPL ATG16L2 CHST15 SLC19A1 USP4 PLEKHM1 ZNF516 ANKRD13D ARAP3 CPPED1 ATOSB RPGR MBD6 ABHD5 TBL1X

Column: pone.0138726.s006.xlsx-Immune_molecular_modules-TAF2_mod
Genes (99): PSTK CHD6 HNRNPH1 TSSK4 MIER3 TYW5 ANKIB1 DLG1 DHX15 ZKSCAN8 MAN1A2 LATS1 ZNF121 SRSF10 ZNF655 SREK1 PAXIP1 KAT6B TMEM161B PAQR3 UBE2V1 DDX39B ARHGAP12 USP37 ZNF451 MTMR9 MAPKBP1 PANK3 HBS1L THUMPD1 MIGA1 OTUD4 RNASEH1 ZNF26 TSTD2 TRPM7 ASCC3 GPATCH8 TTC21B COG3 FUBP1 SOCS4 CCAR1 ALG11 UBR1 TAF2 PYROXD1 NR1D2 WRN PHC3 ZNF484 ZNF800 ZNF236 SHPRH EDRF1 SLC35A3 ICE1 CCDC14 POM121 ATR SRRM1 YLPM1 MED21 ZNF432 ZBTB41 DMTF1 MTOR RBAK LRIG2 SMC5 TTLL5 BDP1 U2SURP OTUD6B NKTR CHORDC1 CENPC DHX36 PRP4K MMS22L DIS3 AQR ZHX1 KLHL11 SLC25A36 CTDSPL2 HECTD1 G2E3 ZNF621 USP16 QRICH1 KRR1 TOGARAM1 SRSF11 EPM2AIP1 ZNF326 DCAF16 RAD54L2 MINDY3

Column: pone.0138726.s006.xlsx-Immune_molecular_modules-TAF9_mod
Genes (98): POLR1D VMA22 ERGIC3 PHYH MPV17 THOC6 MRPL3 AFG3L2 NOL7 COX16 SNRPB2 MRPS15 TMEM147 NACA EIF2A EID1 OLA1 NAT9 CCNC TOMM22 PRKRA LSM4 TAF9 RPS24 WDR70 PFDN1 MCRIP2 ERI3 UQCRH MRPL11 FAF1 ECSIT EIF3F EIF5A SNRPC POLR3C RPF2 PAK1IP1 SNRPE NME2 EIF3H BTF3 CCDC86 RSL1D1 DPP7 SLC38A6 ASPSCR1 NDUFA10 RTRAF NHP2 BCCIP ZFAND1 COX4I1 EIF3E CHCHD3 CLNS1A MRPS35 CEP20 OXA1L TCEAL4 CCT8 LANCL2 TOMM40 SUMO3 MRPL45 ILF2 ATP5MC2 SLC25A6 AIMP1 PEMT TATDN1 SRP72 PDSS2 TMEM126A NAA20 ATRAID RAD23A METAP2 NUS1 SNRPF STX18 ALG5 LYRM2 EI24 PTPMT1 MRPS24 ABCB7 EIF2B1 PTDSS1 SNRPA FDX1 MLST8 PAIP1 MRPL54 RBM3 RPL15 EIF3M NDUFAF2

Column: pone.0138726.s006.xlsx-Immune_molecular_modules-TBX21_mod
Genes (98): PRF1 PDZD4 NCAM1 NCR1 GNLY BFSP1 PTGDR HOPX VANGL1 PRSS23 CD247 ENPP5 P3H4 CTSW ZFPM1 AUTS2 NCALD HEATR9 S1PR5 FCRL6 GZMB CHST12 NPC1 ABHD17A FASLG DTHD1 ST8SIA6 LCN12 PDGFD JAKMIP2 LIM2 C1orf21 C1orf174 RASSF1 PAFAH2 PPP2R2B FGFBP2 LLGL2 MIB2 ABCB1 PODN PLEKHF1 NKG7 CLDND2 SOX13 AJM1 SLC4A4 PHLDB2 PRR5L MVD SH2D1B SPON2 SBK1 CACNA2D2 MATK CAPN15 NMUR1 KLRF1 GFI1 CLIC3 TSEN54 KLHDC4 TBX21 ENPP4 RUNX3 ELOVL6 UAP1 IL2RB GZMA SLAMF7 TOGARAM2 TOX SSX2IP RGS9 TRPV3 SH2D2A TFDP2 PTPN4 MYBL1 PYHIN1 ARPC5L TTC38 TGFBR3 GNPTAB MMP23B NFATC2 ADGRG1 TBC1D31 SAMD3 POFUT4 ERBB2 F2R NPRL2 SGSM1 KLRD1 SYTL2 ADGRG5 CEP78

Column: pone.0138726.s006.xlsx-Immune_molecular_modules-TCF12_mod
Genes (100): GTF3C3 ZNF280D FUBP3 TCF12 DDI2 MYO9A DCAF17 MBTPS1 SIK2 ZC3H7B KTN1 THOC2 PBRM1 CILK1 SLC25A36 MTA1 PITRM1 ARFGEF2 TRIM44 POLR3D MAN1A2 RNMT MTIF2 GUF1 TRMT44 ATR ESF1 HACE1 TBCK FAM20B LRIG2 TCERG1 PIGO DIS3L HECTD1 BDP1 CCDC91 HACD2 CHM R3HDM1 SKIC3 AMER1 TRPM7 LETM1 DNAJC21 TGFBRAP1 SETD1A MBNL2 ATG14 DDX19A OPA1 TULP4 DHX33 IPO9 ASCC3 INO80 HAUS2 PRDM15 OTUD4 DNAJC11 SMARCAD1 XPO4 KDM4C SMPD4 MATR3 FBXO41 UBE3A ZC3H14 UPRT ICE2 HCFC1 ANGEL1 CLOCK ZNF41 TANGO6 DLG1 KIAA1191 NUCLEOLIN RBM41 RAD50 POLA1 DLAT CUL5 CIZ1 ANKRD13C PANK3 KDM2B SS18 CHD6 RBMX ZNF664 SRFBP1 NAA15 NNT PDS5A HMGXB3 SMC5 SLC35B4 FER PDXDC1

Column: pone.0138726.s006.xlsx-Immune_molecular_modules-TCF7_mod
Genes (91): CD5 CD6 BCL11B CDR2 AMIGO1 NAP1L3 ATG9B APBB1 TJP3 CD3E TCEA3 MAL CAMK4 EPHX2 NDRG2 CCDC66 ATP8B2 SIRPG MLLT3 BICDL1 STMN3 PLEKHB1 LTBP3 MAN1C1 CCDC85C FBXL16 THEM4 DPP4 DGKA IL7R ENO2 ABCD2 HPCAL4 VSIG1 LDHB CFAP36 CD28 RHPN1 TNFRSF25 OBSCN SATB1 TBC1D4 GOLGA7B ACSL6 HID1 HABP4 SLC22A17 RTL10 UBASH3A TESPA1 FAM241B LMTK3 DOCK9 NOS3 PLEKHG4 TMEM25 LRATD2 EEIG1 CDC14A IL11RA RNF157 PIK3IP1 TRABD2A RASGRF2 INPP4B PPP1R3F RCAN3 TCF7 SNPH PLCG1 ZNF862 CDC50B LRIG1 EDAR ITGA6 OXNAD1 TC2N LINS1 PBX4 ITK TLE2 ADAMTSL5 FLT3LG HAPLN3 MID2 GCNT4 NIPAL3 NMT2 RETREG1 IFT38 LEF1

Column: pone.0138726.s006.xlsx-Immune_molecular_modules-TFAM_mod
Genes (100): MCFD2 HUS1 RBMX FEM1B TSN OARD1 HSP90AB1 DHX9 ICE2 KIAA1191 UFM1 TYW3 CMPK1 MATR3 GDAP1 FASTKD2 KTN1 DCTD UBE3A ZNF146 MTIF2 HACD2 CYP20A1 COPS2 PRKRA LYRM2 NUFIP1 THAP12 MRM3 NDUFA5 PALS1 MTPAP TCF12 HNRNPDL TGFBRAP1 NUDT4 COX19 TOMM20 MRPL42 IPO7 ZNF280D RSL24D1 EEF1A1 NOLC1 EIF4B NBPF1 AIMP1 CNOT7 PAIP1 POLR1F DDX18 PNO1 ERC1 MAPKAP1 NUDT15 SLC30A9 ZNF639 GTF3C4 EIF1AX SRSF3 TFAM POLE3 NR1D2 LTV1 THUMPD3 NAA15 AP1AR UPRT SLC25A30 SEC63 IPO5 ABCE1 MZT1 FXR1 C11orf58 CCDC86 RNMT PCNP ESF1 HAUS2 PDHX RBM3 C8orf33 PDSS2 PMPCB IFT54 R3HDM1 SRSF6 ARFGEF2 PIGW MLLT10 MAPKAPK5 PDP1 CDK8 CUL5 OTUD4 WDR43 TRA2B SRFBP1 POLR2D

Column: pone.0138726.s006.xlsx-Immune_molecular_modules-TOX_mod
Genes (99): ZFPM1 TBX21 SYNE1 EIF5A2 TSEN54 AKAP5 SYTL2 TFDP2 ERMP1 RASSF1 ABHD17A GK5 MATK NCR1 MYBL1 SAMD3 PLCH2 SBK1 SLFN13 SGSM1 TOGARAM2 MMP23B F2R POFUT4 DGKQ PRKCH ADGRG5 MAPRE2 RGS9 PLEKHF1 ADGRG1 SSBP3 NFATC2 NCALD ARPC5L AGK ZAP70 DTHD1 SSX2IP PTPN4 CD226 CAPN15 TTC38 PDZD4 ST6GALNAC6 SLC4A4 AJM1 ELOVL6 NPC1 GZMA LLGL2 NMUR1 LCN12 ARL4C SOX13 AUTS2 P3H4 MVD OTUD7B PAFAH2 C1orf21 CHST12 IL2RB SH2D2A ADAMTS10 PRR5L PRSS23 KLHDC4 DTX3 DOK6 TRIM17 JAKMIP2 ABCB1 CD247 TMEM181 NUDT11 PTPRA NCAM1 VANGL1 TBC1D31 CEP78 FCRL6 PPP2R2B UAP1 PIF1 KLRD1 CHPF PDGFD ST8SIA6 GFI1 TOX PYHIN1 CTSW TGFBR3 MIB2 RUNX3 PTGDR HEATR9 S1PR5

Column: pone.0138726.s006.xlsx-Immune_molecular_modules-WHSC1L1_mod
Genes (98): PPIG MBTD1 MTMR4 PRRC2C TOPBP1 PPP4R3A DYRK1A SECISBP2 LTN1 SCYL3 RBM12 CEP97 UBR5 ASXL2 BRPF3 TADA2B RBM33 RBM27 KIZ R3HDM2 FOXO1 ZNF407 PNISR ZNF397 CHD7 NSD3 TP53INP1 PRDM8 TCEANC2 TP53BP1 SCAF8 RBMXL1 EMSY MAP4K2 STAG1 TCF20 PIK3CA BPTF ZNF518B APPBP2 SETD2 MPHOSPH8 SNRNP48 SMARCC1 SIRT1 ATRX ZKSCAN1 LSM14A ANKRD12 CAPN7 BRAF ZNF33A ZNF844 SENP7 CFAP184 CHD2 FRS2 ZNF587 FBH1 RABGAP1 MYSM1 ZNF430 EPC2 USF3 ZEB1 H4C16 SETD5 FAM76B ZNF160 P2RY10 TUG1 ATF7IP GON4L CEP135 NSRP1 RGP1 USP7 C19orf44 MEGF6 KHNYN DDX17 USP34 ATOSA CEP295 FAM193A SUZ12 SMAD4 ANKRD44 KMT2E SF3B1 SMCR8 ZHX2 GARRE1 PPP6R3 ITSN2 ZNF274 UBXN7 RSF1

Column: pone.0138726.s006.xlsx-Immune_molecular_modules-YY1_mod
Genes (98): TBC1D20 RAD21 FOXJ2 CDC42SE1 AKT1 SF3A1 ZNF398 DCUN1D1 RNF38 MOB4 WDR47 IDS SMAD2 C6orf89 AKNA BRD3 FRMD8 PACS1 PLEKHG3 CRKL DPP8 TMX4 HNRNPUL1 KAT6A DYRK1A TAF4 PIK3C3 FNBP1 TADA2B WAPL VEZF1 PHF2 MBP ZNF384 CALCOCO1 CCDC186 RAB5B EXOC8 EIF4EBP2 TRIM24 PHF20 SLAIN2 PWWP2A KPNA1 PUM2 NR3C1 ABHD13 ERBIN TCF20 FIP1L1 DR1 PRRC2A SP3 BRAP KLF3 STRN LSM14A THAP1 ASB7 GMCL1 TAOK3 STK4 ITCH ZC3H4 HEXIM1 RMND5A MAPK1 RAB11FIP4 GATAD2A BICRAL YY1 FBXL20 UBE2G1 ISG20L2 ZNF148 LIN54 ZRANB1 MKRN2 PDPK1 FOXN3 NCOA1 BRPF3 GSK3B MSL2 RTF1 NCOA6 UBL3 SKI RNF44 ARID3B JADE1 WDR82 CTDSP2 SAP130 JAK1 AKIRIN1 GATAD2B ACTN4

Column: pone.0138726.s006.xlsx-Immune_molecular_modules-ZBTB7B_mod
Genes (100): PICALM RAB31 RBPJ ZBTB7B CAP1 LSP1 SPI1 MTMR3 GLT1D1 VDR TMBIM6 SLC43A2 HCLS1 MOB3A C1RL IGSF6 IL17RA NUMB PTPN6 LILRB3 GMIP LAMP2 MBOAT7 SH3KBP1 PTAFR MYO1F SNAP23 ATP6V1A SLCO3A1 PRKCD LRRC25 RCOR1 PACSIN2 ARAP1 NRDC LILRA2 SIRPA CYB5R4 GRB2 WWP2 TBL1X LAT2 ZFAND3 CSF3R NFAM1 WBP1L GNAI2 AGO4 CAPZA2 CHST15 ECE1 MARK2 UBE2R2 TCIRG1 RGS19 NCF2 MAP3K11 PPP3R1 OSBPL11 ARHGAP27 PPP1R18 DOK3 CDC42 RBM47 PFKFB4 SUSD6 VSIR DEDD TMEM127 TXNRD1 WAS PAK2 ARHGAP30 CSF2RA ZNF467 LASP1 LYN MCU TFE3 VAV1 VASP RTN3 RASGRP4 ALOX5 CMTM6 RAB11A CPQ RAB7A HCK ARID3A ACTR3 RARA ATOSB RASSF2 KIF13A RAB5C FMNL1 NPL PSEN1 LCP1

Column: pone.0138726.s006.xlsx-Immune_molecular_modules-ADM_mod
Genes (99): BCL3 MXD3 ZNF319 FAM53C APBB1IP FLOT1 LIN7A GCA CAP1 CDKN2D CNN2 LRG1 ZNF438 BASP1 UBE2R2 MBOAT2 LYN CCPG1 GNG10 LILRB3 ACTR3 PTPRJ STAT5B PPP3R1 CEBPB NUMB SBNO2 SDCBP SOD2 THOC5 SLC22A4 TGFA SH3GLB1 PHC2 BCL2A1 NAMPT GNB2 MBOAT7 CYRIB NCF4 CPQ ATF6 JPT1 SLC9A8 CYB5R4 FPR2 SRPK1 LIMK2 RALB RAC2 UBAP1 SNX18 HNRNPH2 GMPR2 ANP32A TDP2 HAPSTR1 HCK USB1 ADM ACSL1 UBXN2B DGAT2 OSTF1 LITAF VAV1 VASP ECE1 MSRB1 NARF IL1R1 NLRP6 ADGRG3 PHF21A RTN3 ANXA3 AQP9 B4GALT5 RNF149 ST3GAL2 FCGR2A PPP4R2 RASGRP4 CYTH4 CAPZA1 GPSM3 MMP25 GK R3HDM4 RAB5A C1RL RBM47 NRDC GLT1D1 LPCAT2 RARA NIBAN1 FPR1 TECPR2

Column: pone.0138726.s006.xlsx-Immune_molecular_modules-AIMP1_mod
Genes (97): GTF3A IFRD2 TOMM5 RBM45 XTBD1 C11orf58 FASTKD2 PDSS2 RANBP1 NAP1L1 TOMM20 MRPS21 FAF1 NOL7 RPL10 TAF9 CWC27 FBXO25 UTP4 HINT1 UFC1 HNRNPDL URI1 PRKRA MCUB RPL22 RHNO1 FARS2 EIF2D NUDCD2 C8orf33 YDJC BTF3 EIF3F LETMD1 RPL24 AIMP1 DHX35 MAPKAPK5 SNRPD1 CMPK1 ZFAND1 RPS7 TATDN1 RPL36A RSL1D1 NPM1 ABCE1 EEF1AKMT2 RPS13 RPL14 RPL5 EIF3H RBMX RPS16 ANP32B RPL26 SNRPF EIF2A ACBD6 CCDC25 TYW3 DUS1L RPL10A DAP3 MRPL42 NSA2 ACP1 NDUFA5 COX10 TIMM9 COX6C TRMT1 ERI3 RPL15 SUCLG2 EIF3M EIF3E ACTR1B DPP7 SNRPA DTWD1 RPL4 NACA ILF2 WDR43 ORMDL1 SLC41A3 RSL24D1 RPL23 RPL7A DCTD LSM5 PFDN4 TRMT61A PNO1 ENOPH1

Column: pone.0138726.s006.xlsx-Immune_molecular_modules-ALPL_mod
Genes (97): SLC16A3 MICAL1 NLRC4 B3GNT8 RHOG ITPKC CYBC1 FUT7 FCGR1A KCNH7 STXBP2 ADGRG3 YIPF1 EXOC6 TP53I11 S100A8 CEACAM4 PYGL SEMA4A TGFA SLC12A9 LILRA6 VPS9D1 TMEM260 BORCS8 CTDP1 PLIN5 LRG1 BMX PLB1 KIF3C S100A12 ANXA3 RNF10 MAP1S DYSF CYSTM1 KREMEN1 RGL4 ZYX ALOX5 NSUN7 CD82 SHKBP1 MLLT1 SLC9A1 PPM1M P4HA2 DHRS13 KLHL2 FLOT1 PCYT1A POR ST3GAL4 NARF DGAT2 CD59 PGD S100A9 UBE2H TRIM9 GGT1 COQ8B ALPL PEAK3 ZC3H3 USB1 RPS6KA1 DNAH17 LILRA5 PGLYRP1 PLIN4 PGS1 TLR5 ATP6V1C1 GYG1 SIGLEC9 MAPK14 TNIP1 GALNT14 SLC51A OPLAH LTB4R ZNF438 NFE2 IL1R2 MGAM SELPLG FLOT2 CA4 MKNK1 CAB39 ACAA1 GBA1 CBS SIGLEC10 EHD1

Column: pone.0138726.s006.xlsx-Immune_molecular_modules-ANXA3_mod
Genes (96): PEAK3 CAB39 DHRS13 CD59 ZNF319 TLR8 YIPF1 CARD6 SLC22A4 KREMEN1 ACSL1 FCGR2A PTPRJ NARF CCPG1 MAPK14 GNG10 BMX EHD1 KIF3C ACSL4 CACNA1E TRIM9 CNN2 NCF4 GK PLIN5 ALOX5 CYSTM1 DGAT2 DSC2 FPR1 OMG PPP1R3D CAPZA1 VPS9D1 ALPL C1RL TLR1 PGS1 TGFA SRPK1 CYTH4 SH3GLB1 DYSF GCA FLOT2 NSUN7 UBAP1 VASP LMNB1 NAMPT ATP6V1C1 EXOC6 MGAM PHF21A ST3GAL4 CSNK1A1L ADGRG3 MYBPC3 TMEM260 MKNK1 CTDP1 FLOT1 KLHL2 NIBAN1 IL1R1 USB1 PLIN4 SERPINB1 ADM KIF1B ANXA3 FUT7 PPP4R2 MXD3 JPT1 MBOAT2 MMADHC ARLN FPR2 BASP1 AQP9 APBB1IP STAT5B LRG1 VAPA CYBC1 DOK3 PROK2 ATF6 BCL6 PYGL ZNF438 LIMK2 HAPSTR1

Column: pone.0138726.s006.xlsx-Immune_molecular_modules-AREG_mod
Genes (96): TIE1 EOLA2 B4GALT4 GZMB USP28 TNFRSF18 ZNF256 CPLANE1 ZNF530 LGALS9B UAP1 RHEBL1 KCTD9 TTC21B C3orf38 KLRC1 ZBTB1 ICA1L ZNF35 B3GNT7 GSAP TTC13 L3MBTL4 UBR1 MAPRE2 PTS ARHGEF9 TFDP2 MAP4K5 CENPC CA13 RUNX3 RTKN TNFRSF11A SMAD5 NR4A2 LDB2 ARAP2 CHST10 KIR2DL3 POLR2K ILKAP DERL1 DNAAF2 CTPS1 CRIM1 KLRF1 DBF4 ZNF34 YPEL1 ZNF571 SLC35D4 FBXO5 CEP126 NUDT11 ZGRF1 MOAP1 ZNF800 AREG DLL1 ATXN7L2 N4BP2L1 TERF1 SLC25A35 NDUFAF5 MAP3K8 ABHD15 JOSD1 MEX3C QPCTL PHLDB2 ZSCAN9 STARD4 PPP1R9A SH2D1B RBBP7 RPS26 CRELD2 MED6 CLK1 RAB2B HES6 DUSP10 TEX30 MVD IER5 CRAMP1 MAFF HMGCS1 YES1 ZNF570 TEC TP53I13 RMDN3 ZC3H12A SPAG4

Column: pone.0138726.s006.xlsx-Immune_molecular_modules-AZU1_mod
Genes (95): PRDX5 MSRB2 CHMP2A LST1 S100A11 CORO1A PYCARD GPX3 BRI3 MPO CTSG NAV3 LILRB5 CLDN9 CEACAM6 ANXA11 CAMP NINJ2 TAF10 STX10 CRISP3 ZMAT5 FOLR3 PCTP PGLYRP1 BPI GMFG RNF122 DOK1 TWF2 RGS19 OAZ1 C10orf105 TMEM91 SULT1A1 EPOR BTNL3 SCNM1 DEFA3 CEACAM8 BORCS8 KIAA2013 GDPD3 HPCAL1 OLFM4 CHIT1 PRR13 TRAPPC5 S100A9 ORM2 PRRT4 AURKAIP1 PSMD4 PSENEN BRMS1 SFT2D1 AZU1 ARPC4 NOP10 MYL12B ELANE BAD SSU72 MYBPH CHI3L1 POLR2J CCDC17 ARF5 TCN1 ATP6V0E1 LTF CEBPE GNMT HEBP2 PRTN3 MEF2B EVA1B SERPINB10 PADI4 LAMTOR4 ORM1 CA4 RNASE3 AGER DEFA4 NUP214 ZDHHC12 RFXANK UBL5 COL17A1 ABCA13 RHOG MYL6 SIRT6 CITED4
